Paper: PMC10849790 (part 7 of 7)
Source: Rummagene, which extracts columns of genes from supplementary tables. Genes are given as human symbols even where the study used another organism, and not in the table's order.

Column: CPR-57-e13545-s005.xlsx-myoblast3_vs_myotubeSJ_expressi-label
Genes (18): RAB7A, DNAJC7, NOP56, FXR1, CCT6A, PSMD12, CAPZB, TPM3, NCOR2, HNRNPDL, CCT8, CDC5L, SPTBN1, NCAM1, NACA, NOP53, TRIM55, PSMA3

Column: CPR-57-e13545-s005.xlsx-myoblast3_vs_myofiberSJ_express-gene_short_name
Genes (606): ATP5PB, PSMA6, LMO7, MYBPHL, SMYD1, ADSL, RPL8, RPS13, ATP5F1C, PSMD12, ERH, DKC1, PSMA1, RPL21, LAMTOR5, RPL7A, SNRPE, PSMB4, UQCRQ, GPX4, PSMD1, APC, DCTN2, COXFA4, ALYREF, SVBP, PFDN6, CDH15, SELENOK, TPI1, PLS3, NDUFS4, RPN1, MRPL9, RAB7A, CCT5, MAPRE1, LDHB, NDUFS7, PPP1CA, URM1, SPCS1, ARL6IP5, CDH2, NCAM1, THYN1, TNNI1, MRPS33, UBE2H, SLC25A5, HNRNPA3, ATP5MC3, PSMC3, OCM2, HSP90B1, PSMA3, SLC25A3, MANF, ACTG1, PSMA4, ETFA, TIMM17B, BTF3L4, RPL7, PRPF40A, MYMK, COX5A, RPLP1, RPL15, MICOS10, NPM1, TOMM20, MYL12A, DNAJA2, CYB5R1, BRI3, USO1, NPEPPS, HINT2, RPL12, KPNB1, PABPC1, ATOX1, DPY30, NOP53, PHKG1, RPL37A, TMEM9B, AIMP1, ZNF706, SEC61B, MYL10, EIF3E, PSMA7, FKBP1A, RPS16, IMPDH2, CSNK2A1, NDUFA8, PSMB3, HSPA8, S100A1, PSMB7, HMGB1, TPM2, RPL23, ATP5MK, EIF2S1, C1QBP, PRRC2C, RPS20, TIMM13, NDUFA5, RPL22L1, GPI, MRAS, RAD23A, TMSB4X, SET, TGFB2, SERBP1, SNU13, KIF1B, BUD31, CD47, NME2, MRPL18, PSMC5, PPIB, SSR2, ID1, LLPH, NDUFB8, ZC3H15, IFRD1, TMEM223, NIP7, GLRX3, UQCRC2, DBN1, MYBPC3, RPS15, HSPB1, NDUFA12, PFDN2, NTMT1, UBE2L3, HDGF, RBM24, SOD1, MRPS21, PSMD7, ATP5MC1, ZEB1, EIF2S2, TNNT3, RPS19, COPS9, COX7A2, BSG, HACD1, RPS24, HSP90AB1, HDAC2, CCT6A, RPL29, ATP5F1B, UBE2D3, HYPK, CD81, PDCD5, PSMD14, EIF1AX, TPM3, RPL34, ATP5F1D, KARS1, RPS23, H2AZ2, COL1A1, DMD, DBI, PSMD2, CACYBP, RPS6, UBE2N, UQCRC1, SLIRP, RPS8, ACTA1, ACAA2, RPL6, CWC15, APOBEC2, PDIA3, SMDT1, BTF3, SPTBN1, RPS27A, CYCS, PSMC1, OLA1, PSMC6, BZW1, GPX3, CHRNG, AKAP9, CDC5L, RPL36AL, RPL19, POLR2E, GAPDH, PRDX3, GSPT2, RPL3, GADD45A, ITPK1, EEF1B2, FAM133B, RPL27A, NDUFB4, SPCS3, SMPX, AHSA1, COX6A1, DAD1, NDUFA13, ROMO1, AARS1, PRDX1, GCDH, RPS7, PMP22, EIF3G, TMSB15B, RPL4, CCT2, PFDN5, BCAP31, EBNA1BP2, BASP1, DST, PGK2, UQCR10, DYNC1H1, ZNF207, NMRK2, COMMD4, ATP5PF, RPL23A, CCT8, CDKN1B, RPS21, RPLP2, DBNDD1, ATP1A1, TOMM6, ATIC, HSP90AA1, TCF12, PNRC1, DSTN, RPL35A, RPL38, MDH2, NUDT16L1, CANX, SERP1, SH3GLB1, PBXIP1, PPDPF, TOMM7, ANKRD1, NDUFB7, PRELID1, MAGOH, NDUFS8, H3-5, UBE2F, ATOH8, PSMB2, HNRNPAB, SH3BGRL, PSMA2, STMN1, YBX1, REEP5, FXR1, ATP5MF, YWHAH, TMEM258, RBX1, CHURC1, SAP18, RPL7L1, TUBB6, MDK, BZW2, UBE2D2, KPNA4, EEF1A2, CACNG1, AP3S2, NUS1, NPM3, MYL9, PSMD3, MOB4, GADD45B, UQCR11, PPA1, SMARCE1, UQCRHL, RBM38, ALDOC, POLR2L, RPL18A, SREBF2, IDH3B, MRPL35, EIF2S3, ATP5ME, CALM1, RSL24D1, RPS17, TCOF1, PFDN1, CCDC88C, RNF122, ATP6V0C, RPSA2, DYNLRB1, CST3, IPO7, CAPZB, HMGB3, NDUFB9, NDUFA2, STMP1, COX4I1, INSIG1, SNAPIN, ATRX, TPT1, FAU, TCP1, RACK1, TXN, NEXN, RAN, EIF3D, SNRNP25, PLPP1, MRPS24, H3-3B, RPL27, SPART, HNRNPU, HSPD1, RPL36, RPL9, TNNT2, MICALL1, SLC25A6, RPS11, EIF3F, RPL24, GSTM3, ANP32B, FABP3, FERMT2, GADD45G, NOP58, ATP5MJ, NDUFB10, RDX, TIMM10, ITGB1, GRN, COX7B, CNBP, THOC7, RPL32, RAB1B, MRPL57, EXOSC1, CD99, TBCA, YWHAB, MCTS1, FKBP3, RBIS, DNPEP, RPL5, CIAO2B, TNNT1, MRPL16, RPS15A, NDUFB5, EIF3H, MPC2, SKP1, VCP, MT4, SAT1, TOMM40L, DNAJC8, PHB1, PSMD4, REEP1, HNRNPDL, BIN1, EIF6, NSA2, RPS2, ATP6V1D, RNH1, UQCRB, EEF1A1, PTP4A2, MRPL33, EIF3J, PDGFD, NDUFS5, MYL1, RALBP1, SNRPF, SEC61G, POLR2F, JPT1, PAFAH1B1, GHITM, ATP5PD, VAPB, GPC1, CRYAB, PPIL1, PAIP2B, CHMP4B, DNAJC7, CLTB, MYOG, TMED10, RPS4Y1, RPL39L, MYL11, GNG5, SUMO2, NDUFV3, RPS28, NOP16, RPL13, RPL22, MRPL27, MVD, MRPL12, RAB6A, SNRPD1, RPS3, CFL2, DOHH, HNRNPH2, MYOZ2, ENO1, PSMB6, TNNC1, RPL17, NDUFB6, EPRS1, ACTN2, VDAC2, RPS3A, RPS29, ACTB, SNRNP27, ACP1, NOP56, EIF3M, HNRNPA1, CSRP1, RPL31, LAMTOR2, NUCKS1, MRPL43, TXNDC17, CAVIN4, NDUFB3, NHP2, NCOR2, SNRPD3, CAPZA1, DLGAP4, RPL35, POMP, RPS10, NDUFA10, DNAJC2, EEF2, FDPS, SYPL2, RPL30, UBL5, PSMD6, SRP9, ZNF593, SDHAF2, MCRS1, ILF2, TPM1, PSMB1, HNRNPA2B1, TRIM55, TNNC2, ADH4, EIF3I, HSPA5, ACAD9, PHLDA2, ECI1, UCHL3, HSBP1, RPL10A, NACA, SPTAN1, RPL26L1, SSB, TNNI2, EDF1, COX6C, OAZ1, RPL14, HNRNPR, NDFIP1, COX5B, RPL11, SRSF7, NAP1L1, FTH1, PDCL3, KIF9, HSPE1, MRPL23, PACSIN3, S100A10, DES, FXYD6, DDX5, EIF3A, ANXA2, EEF1D, ACTC1, HNRNPH3, RPS12, EIF5B, SNRPN, YWHAE, NDUFS2, CDV3, EIF4EBP1, UCHL1, PDLIM3, ITM2A, UBA52, PSMC2, COX7C, VIM, ASNS, ARPC4, SUB1, CHCHD10, NDUFS3, PPIG, MYH15, NDUFC2, PPFIBP1, RPL37, EIF5A2, COX17, ARPC2, EIF3L, CALM2, THRAP3, EIF5, CBX3, MRPL28, PSMA5, CKB, SSBP1, NUCLEOLIN, NDUFB1, H2AZ1, NDUFA6, RPS14, YBX3, PPIA, PIN4, EIF1, NDUFB2, EIF4G2, S100A6, TRIM54, MRPL51, NDUFAB1, MICOS13, PGLS, RPLP0

Column: CPR-57-e13545-s005.xlsx-myoblast3_vs_myofiberSJ_express-label
Genes (11): CCT8, CAPZB, MYBPC3, ATP5F1C, CBX3, PSMA3, TPM2, NSA2, RPS24, NCAM1, KPNA4

Column: CPR-57-e13545-s005.xlsx-myocyte_vs_myotubeSJ_expression-gene_short_name
Genes (648): SRRM1, CCT8, PRPF40A, ATRX, YWHAB, DNAJC7, HSP90AA1, UQCR11, NDUFAB1, RPL26L1, ZC3H15, SEC61B, THRAP3, EIF3A, MRPL16, PSMD3, RPL37, RPL36AL, RACK1, PSMD7, SNAPIN, SNRPD3, UQCRHL, PPIA, NDUFS3, PARP1, RPS14, MYOZ2, NDUFB1, PSMC1, EIF4G2, PSMB7, ATOX1, RAB1B, EPRS1, LUC7L3, SNRNP27, MRPL57, LSM12, EIF2S2, RPS10, MCTS1, RNH1, GNL3, RPL30, ARGLU1, HNRNPA2B1, RPS19, DNPEP, SF3B6, PAFAH1B1, SPTAN1, GTF2A2, COX7B, DNAJB2, SOD1, MRPL9, H3-5, UCHL3, TNNI1, ATP5MJ, ANKRD1, GADD45A, TRA2B, BIN1, DSTN, FTH1, SEC61G, TNNC2, TRIM54, RPL5, TPI1, NDUFB9, RBM38, CKB, SELENOK, HNRNPA1, CIAO2B, EIF3E, CNOT9, FGFR4, COL1A1, MYL11, SPCS3, CCT6A, FXR1, SERBP1, LAMTOR5, RPL19, NEXN, ACTA1, MYOD1, PPA1, RPL38, COX7C, BTF3L4, ATP5F1B, CAVIN4, PSMB2, GPC1, POLR2I, EIF3H, RPS28, DYNC1H1, SRP9, UQCRC2, BRD7, CACYBP, EEF1A1, FAU, URM1, NDUFB10, RAB24, ACTG1, DES, PAIP2B, ARPC2, RPS23, NDUFB8, PSMC6, CAPRIN1, ZNF207, UQCRB, COPE, PSMA2, CTSV, MYL9, BZW1, NME2, S100A1, ARL3, GADD45B, SSR2, CFL2, NDUFB3, MRPL23, PSMB1, CACNG1, RPL32, NDUFS5, NDFIP1, CHMP6, DNAJC8, ALYREF, TOMM7, RPL39L, RPS2, YBX3, MYH10, SNRPE, ARCN1, DNAJC2, CBX3, WIPF1, UBE2D3, ZMAT2, COX4I1, YWHAE, GRN, NOP58, UQCRC1, PDCL3, RAB7A, IPO7, IPO5, HSPA8, SUB1, S100A6, FKBP1A, TMSB4X, NDUFB5, CCND1, BCAS2, NDUFB2, MICOS13, PDHA2, RPS4Y1, MYOG, NDUFA6, UBE2F, RPS20, RPL23A, THOC7, ITM2A, MDH2, HSP90AB1, SNX1, FABP3, AHSA1, DDX46, LAMTOR2, TMEM223, ATP5MC3, PFDN2, RSL24D1, YBX1, OCIAD1, PDGFD, TIMM13, NUCLEOLIN, TPM1, GADD45G, HSP90B1, RPL36, TNNT3, RAD23A, RPS27A, UBE2L3, RPN1, CD99, EIF5, DDX5, MYL12A, HYPK, ANXA2, ARL1, CDH15, ZNF706, CDKN1B, RPS6, CSNK1A1, RPS16, PPIL1, RPL9, STMP1, MYMK, FKBP3, PSMD6, SMDT1, MDK, UBE2Q1, ATP6V0C, SLIRP, MRPL28, DOHH, PSMD1, TRIM55, MAPRE1, EEF1D, MRPS23, MRPL44, TOMM6, COX6C, DDX1, HSPE1, RAB6A, UQCRQ, EIF3M, NDUFV3, ATP5MC1, GCLM, LMNA, SMG6, CYCS, MRPS33, NDUFA13, RPL24, CSRP1, C1QBP, GLRX5, TMED2, ETFA, RPSA2, FHL3, FAM133B, RBIS, SSB, PDLIM1, NPM3, TCF12, PNN, ACAA2, MANF, SH3GLB1, NACA, TPM3, NMRK2, UCHL5, VAPB, CANX, HSPA9, EIF3L, PFDN5, PSMA6, ADH4, MATR3, RPS24, NOP56, TNNI2, PSMD12, KPNB1, NDUFS4, CCT5, TNNT2, NTMT1, CHURC1, CSRP2, SDHAF2, SNRPN, GPX3, H2AZ1, RAN, PNISR, MRPL18, TMEM258, PRRC2C, EIF4EBP1, IFRD1, BRI3, MYL1, MCRS1, EIF5A2, SLC25A6, EIF3I, ILF2, MRPL27, RPL31, HNRNPH2, ATP5MK, RDX, OAZ1, MRPL51, TMSB15B, BZW2, PPP1CA, ENO1, RPL13, RPL14, NDUFV2, COXFA4, EIF5B, RPL4, EFHD1, ARPC4, ACTC1, ACAD9, AKAP9, PNRC1, MRPL35, ABCE1, SAT1, RPL18A, NDUFA5, ATP5F1C, PALD1, MRPL43, UBE2D2, FDPS, MRTO4, IDH3A, RPL3, TMT1A, RBM24, PLS3, SKP1, PACSIN3, VIM, GSPT2, ALDOC, TNNC1, RPS29, RPLP0, RPS21, AARS1, H2AZ2, ATP5PF, RPL7, RPS15, GPX4, MYBPHL, DKC1, S100A10, MRPS21, HDGF, DYNLRB1, RPL15, PRDX1, APC, DBN1, PSMD4, CDV3, POMP, RPS13, PDIA3, LDHB, EDF1, GPI, PRELID1, NOP53, ITGB1, CRYAB, RPL6, EXOSC1, EIF2S1, FXYD6, SYNCRIP, U2AF1, ASNS, NDUFB7, PFDN6, DLGAP4, HNRNPH3, FERMT2, NDUFB4, RPS12, RPL35A, TBCA, POLR2F, NDUFS2, HM13, RPL35, TMED10, NDUFS7, TXNDC17, NHP2, RPL34, SMARCE1, GLO1, EIF1, ECI1, ACTB, PSMA1, SH3BGRL, COX5B, GNG5, HNRNPA3, CST3, SUPT4H1, SNRPD1, COX17, MAIP1, COX7A2, NOP2, ATP5ME, GTPBP4, GHITM, EEF1B2, MPC2, ID1, NDUFC2, BTF3, PSMD14, PPIB, SPCS1, PSMB4, RPL10A, ROMO1, YWHAH, CDH2, DNAJA2, ATP5F1D, RPL22, CALM1, PPFIBP1, PSMA3, MT4, DCTN2, RPS3, PSMB6, EBNA1BP2, TIMP2, NUS1, HNRNPDL, SAP18, PSMB3, UBA52, HMGB1, RPL23, TIMM17B, PPIG, RBFOX2, TGFB2, RPL17, CD47, ZEB1, ANP32B, BCAP31, ATP6V1D, EIF3D, PABPC1, HNRNPR, GCDH, PSMC5, RPL7L1, RPS11, CHMP4B, HNRNPU, RPS8, PSMA5, EIF4A3, NIFK, USO1, RBX1, ATP5PD, SFPQ, SSBP1, UBL5, RPS7, EIF6, GPX1, SNRPF, RPL12, H3-3B, CWC15, EIF1AX, BASP1, CD81, KARS1, RALBP1, SNRPB2, COX6A1, SDHB, TXN, NUCKS1, TCP1, UBE2G2, HSBP1, PSMD2, TAX1BP1, TIMM10, SET, RTF1, CAPZB, HNRNPAB, EIF3G, POLR2E, RALGPS2, NDUFS8, LLPH, PGK2, RPS15A, PFDN4, SLC25A3, SUMO2, NAP1L1, EIF3J, HSPG2, STMN1, RANBP1, SPART, SRSF7, NIP7, DBI, CHD7, METAP2, ACP1, TCOF1, RPLP1, VDAC2, HSPD1, RPL29, SUMO3, TPT1, GLRX3, BUD31, CAPZA1, RPL11, NPM1, EIF2S3, THYN1, NUDT16L1, ERH, ATP5MF, SLC25A5, NCOR2, EIF3F, RPL22L1, PENK, MOB4, COX5A, MRPS24, RPL8, CCT2, PSMC2, MBNL3, ATIC, NDUFA12, VCP, JPT1, ARL6IP5, PIN4, EEF2, POLR2L, TBL1X, TOMM20, NOP16, MRPL12, RPL27A, GAPDH, SPTBN1, TUBB6, ATOH8, SRSF5, CDC5L, MRAS, NDUFB6, TMEM9B, UQCR10, RPL21, HDAC2, PSMA4, COMMD4, PRDX3, RPS3A, NSA2, KIF1B, NDUFA8, HSPB1, GSTM3, DDX27, PSMA7, NDUFA10, ZNF593, UBE2N, DAD1, RPL7A, HSPA5, CSNK2A1, RBM10, PGLS, TOMM40L, OLA1, HINT2, PRKAR1A, SNU13, MICOS10, PRDX4, PTP4A2, WDR3, SNRNP25, PSMC3, PPDPF, AIMP1, IMPDH2, RPL37A, SVBP, PHB1, PDCD5, NUTF2, ATP5PB, ACO2, HMGB3, MRPL33, RPL27, RPLP2, RPS17, SERP1, MAGOH

Column: CPR-57-e13545-s005.xlsx-myocyte_vs_myotubeSJ_expression-label
Genes (12): NEXN, RPS24, SRSF7, CCT8, HM13, TPM3, AIMP1, NACA, U2AF1, TPM1, BCAS2, CAPZB

Column: CPR-57-e13545-s005.xlsx-myocyte_vs_myofiberSJ_expressio-gene_short_name
Genes (636): ATP5F1C, KPNA4, ATP5MC3, HSP90B1, PSMD14, RPL7L1, FHL3, MRPL18, RPS28, ATP5F1B, RAD23A, RPS11, RSL24D1, PFDN1, POLR2I, PGLS, HNRNPDL, DBN1, PRKAR1A, TOMM7, BZW1, ZEB1, MRPS21, EIF6, SRSF7, HSBP1, VIM, WAS, RPL18A, RPL22, DNAJC7, ATP5PD, SPTAN1, SKP1, CRYAB, UCHL3, PIN4, RDX, NEXN, THYN1, RPS21, CAPRIN1, USO1, ARGLU1, RPLP2, NDUFB7, MRPL23, RPL35A, HNRNPA3, CCT8, TNNC2, TIMM13, POLR2L, ROMO1, HSPA8, COL1A1, SERBP1, NDUFS8, MCTS1, EIF3G, ARPC2, GTPBP4, IMPDH2, NDUFB8, RPL5, ENO1, CCT2, RPLP1, NDUFAB1, TPM2, MYOZ2, EEF1D, PSMD7, PSMA3, UBL5, MYOG, SRP9, NDUFS4, RPL35, RPL8, SFPQ, ANXA2, EIF2S3, CYCS, UBE2D3, TAX1BP1, NCAM1, URM1, PSMB4, MICOS10, NDUFB2, PSMA4, ARPC4, TXNDC17, EPRS1, UBA52, BTF3, EIF3A, RPS12, SLC25A3, FKBP1A, HNRNPH3, KARS1, TBL1X, TNNT1, LMO7, SLC25A5, MYL10, RPSA2, RPL6, TOMM6, TNNT3, NDUFA6, KPNB1, DOHH, GRN, FXYD6, ADSL, MRTO4, RPL38, COX5A, ATOX1, CDV3, EIF3H, RBFOX2, CHCHD10, RPL10A, UBE2F, NOP56, MRPS23, ANP32B, CDKN1B, NSA2, PSMB7, HDAC2, RPL36AL, PSMD1, TMT1A, NACA, TMSB4X, AKAP9, PSMB1, SNRNP27, NDUFS7, ACO2, COMMD4, ATP5F1D, PHB1, TGFB2, TXN, S100A6, ALDOC, PTP4A2, MRPL35, CSRP2, NDUFB1, EIF3I, RPL30, DKC1, UCHL1, ATP5PB, COX17, UQCRQ, H3-5, SPTBN1, MAPRE1, AIMP1, NUS1, SLIRP, EIF4EBP1, GADD45B, RAN, GPX4, ADH4, EEF2, ITM2A, ACP1, ARCN1, MYL1, PACSIN3, TMEM258, ATP5MK, DDX5, SELENOK, WIPF1, PSMD2, UQCRC2, RPL37A, PDCL3, PNN, HNRNPR, SSR2, RPL22L1, CIAO2B, RPS19, PAIP2B, UQCRB, ZNF593, GSPT2, RPS3A, VDAC2, PSMA6, ACAA2, GPI, PPFIBP1, SVBP, HSPE1, CANX, NAP1L1, EEF1A2, RPS8, STMN1, MRAS, CD47, NDFIP1, MDK, MYBPHL, RBM38, SYNCRIP, GCDH, CSNK1A1, CWC15, TMED10, OAZ1, RPL37, PPP1CA, VAPB, MANF, NOP53, PSMC6, RPL36, MRPL28, RPS2, ASNS, OCM2, DYNLRB1, MRPL27, HSP90AA1, TOMM20, MRPS33, LSM12, STMP1, NDUFA2, COX6C, CAPZB, GADD45G, NDUFB6, PAFAH1B1, CALM1, BRI3, SMDT1, RPL31, TOMM40L, SNRPD3, SAP18, BSG, TNNT2, ID1, HDGF, POLR2E, PABPC1, EIF4G2, RPN1, H3-3B, HMGB1, RPL14, SNRNP25, CCT5, MYH10, EIF5B, RPS7, IDH3B, RPS29, DST, FDPS, CST3, EXOSC1, ACAD9, UBE2D2, PSMC1, RPL27, RACK1, SEC61G, EIF5A2, PHKG1, RPL7A, UQCRC1, GPX3, SNX1, RPS6, RBIS, TBCA, ATP5MF, HNRNPA2B1, DCTN2, GCLM, DES, PPA1, AP3S2, JPT1, RPS27A, NCOR2, COXFA4, PDGFD, MAGOH, HSPA9, MRPL57, NDUFS3, NDUFV3, GADD45A, SNRPF, FKBP3, MRPL44, NUDT16L1, RALBP1, ACTA1, PFDN6, CAPZA1, ATIC, PPIL1, SH3GLB1, MRPS24, MRPL51, FERMT2, UBE2H, SEC61B, HSPA5, FAM133B, BTF3L4, MYL9, TNNI1, ANKRD1, LAMTOR2, RPL13, HYPK, ACTB, LDHB, ZNF207, PSMC3, YBX1, ATRX, FAU, GTF2A2, RPL27A, RPS15, EIF3E, SMARCE1, EIF2S1, UBE2G2, RPL11, RPS14, RNH1, ETFA, CHMP4B, PPDPF, GLRX5, CSRP1, RPL32, COX7C, YWHAH, HMGB3, MRPL9, RPS24, RPL19, PFDN4, COPE, GHITM, CCDC88C, TRIM55, RPL9, MYL11, EEF1A1, TPM1, MICOS13, MRPL43, PRDX3, RPS3, SNRPE, MPC2, COX4I1, PSMA7, SUB1, PRPF40A, MDH2, SNU13, CDC5L, MYH15, RPL39L, HSP90AB1, TNNC1, SUMO3, YWHAE, CACNG1, RBX1, RPS17, EIF2S2, EIF5, SPCS3, FXR1, RPL34, RPL17, OLA1, IPO7, MYOD1, NDUFS2, ACTG1, TCP1, SRRM1, COX6A1, PSMD12, PDIA3, PLS3, RPS16, GLRX3, NPM3, NDUFS5, SYPL2, S100A10, CD81, RPL4, RPL26L1, HSPD1, MRPL16, NDUFA5, RPL3, DNPEP, RAB6A, ARL6IP5, BUD31, NDUFA10, C1QBP, RAB7A, COPS9, RPS23, SH3BGRL, TCF12, EIF3J, RPS10, RPL7, EIF1, NDUFB10, FABP3, ITGB1, MBNL3, METAP2, EIF3D, SERP1, RBM24, MYL12A, BASP1, CLTB, ILF2, HNRNPAB, S100A1, SPCS1, UQCRHL, CD99, CHURC1, AARS1, FTH1, HSPB1, EIF1AX, NME2, MT4, NUCLEOLIN, ATP6V0C, NTMT1, NDUFB3, PARP1, SRSF5, GLO1, ATP6V1D, RPL21, TRIM54, IFRD1, PFDN2, PNISR, EDF1, DAD1, NPEPPS, PPIB, PSMB3, COX5B, TMSB15B, ZNF706, SDHAF2, RAB24, DSTN, RPS4Y1, ARL1, VCP, PRDX1, CDH2, MRPL33, NDUFV2, THRAP3, EIF3M, COX7B, GNG5, ATP5PF, YBX3, PSMD6, BIN1, COX7A2, CAVIN4, POLR2F, DPY30, BZW2, AHSA1, TMED2, ATP5MC1, NDUFB9, PPIG, NPM1, NDUFB4, SNRPD1, GSTM3, LLPH, TNNI2, RPL24, PSMA2, PSMC5, DNAJC8, NIP7, TPI1, SSBP1, CBX3, RPS15A, POMP, NDUFA13, TUBB6, LAMTOR5, ACTN2, PSMC2, SNRPN, ATP5MJ, PENK, SUMO2, PDCD5, CSNK2A1, TIMP2, TPT1, RPL23A, BCAP31, DNAJA2, DLGAP4, PSMA5, ATP5ME, REEP5, EBNA1BP2, MAIP1, SMYD1, ALYREF, PSMA1, CCT6A, CACYBP, PRRC2C, KIF1B, CHRNG, HACD1, FGFR4, U2AF1, NDUFA8, PFDN5, UQCR10, ATOH8, SOD1, APC, REEP1, H2AZ2, DYNC1H1, CDH15, SSB, RAB1B, PSMB2, DBI, RPS13, ECI1, MICALL1, RPS20, HNRNPA1, MOB4, TIMM10, CKB, EEF1B2, ZC3H15, CALM2, GPC1, TCOF1, EIF3L, RPL12, HNRNPH2, MYMK, TPM3, HNRNPU, MRPL12, NOP16, NUCKS1, SLC25A6, UQCR11, RPLP0, DNAJC2, TMEM9B, SET, NDUFC2, RPL29, EIF3F, RPL23, PSMB6, NMRK2, NDUFA12, PRELID1, ERH, PSMD4, RPL15, UBE2N, H2AZ1, HINT2, TIMM17B, DBNDD1, NOP58, ACTC1, PGK2, CTSV, MCRS1, PNRC1, NHP2, PPIA, GAPDH, THOC7, PSMD3, SAT1, SNAPIN, YWHAB, TMEM223, NDUFB5

Column: CPR-57-e13545-s005.xlsx-myocyte_vs_myofiberSJ_expressio-label
Genes (9): NEXN, NACA, NCAM1, TPM2, CAPZB, RPS24, LMO7, CCT8, TPM3

Column: CPR-57-e13545-s005.xlsx-myotube_vs_myofiberSJ_expressio-gene_short_name
Genes (673): PABPC1, RPS29, NCALD, RPS10, CAVIN4, GTF2F2, ATP5MK, EIF3J, SNRPE, NDUFS3, PSMD3, RPS7, RPS12, PSMA7, RPS27A, GNL3, NDUFB3, PSMA3, PSMD4, CD47, ITGB1, SNAPIN, ZMAT2, NSA2, PRRC2C, COX5A, RPLP2, DYNC1H1, NDUFV3, COX7C, MYL10, RPS3A, NDUFA8, PFDN4, RPS28, ZEB1, LLPH, RPN1, POLR2L, ATP6V1D, RDX, PSMC2, RBM38, CYCS, RPL39L, CHRNG, RPL21, SOD1, EIF5A2, UBE2N, SKP1, DNAJB2, PSMC6, RBM24, PSMA2, EIF3L, GNG5, CDV3, RPS2, PARP1, SPTBN1, RPL23A, PNN, HNRNPH3, PFDN6, UBE2H, PSMD6, LSM12, RPS8, GADD45A, NDUFA2, SDHB, DES, MT4, DCTN6, APOBEC2, GADD45B, TCP1, ADRM1, RPL34, GSPT2, SH3GLB1, RAB1B, PSMC1, TUBB6, FKBP3, TBCA, NCOR2, ACTN2, H3-3B, PFDN5, PSMD12, ATOX1, HDAC2, MOB4, RPS20, ASNS, DLGAP4, EPRS1, HNRNPH2, S100A1, PIN4, MRPS24, BCAP31, REEP1, SNRPD1, RPL9, HNRNPAB, BZW1, AARS1, SLIRP, PAIP2B, PSMD1, ZC3H15, ARL6IP5, RPL22, HSP90B1, BZW2, RPL15, FAU, NMRK2, ATP5PF, ACTC1, CSRP1, EEF2, PDCD5, RPL38, ATP5MJ, NDUFS8, TMSB4X, ILF2, PSMC3, MAP3K7, CDKN1B, NDUFS5, VIM, UQCRC2, PDLIM1, SUGT1, HSPD1, ACTA1, DMD, CIAO2B, SYPL2, HM13, NDUFV2, RPL26L1, H3-5, ACTB, YWHAH, U2AF1, FABP3, TAX1BP1, RPL32, CCT2, SRRM1, TNNC1, PPIA, H2AZ1, RPSA2, IDH3B, ATP5PB, CDH2, LAMTOR5, APC, MRPL33, DYNLRB1, NUS1, UBE2F, NDUFS7, SAP18, HNRNPU, ANP32B, BTF3L4, MRPL35, NIP7, ALYREF, EEF1B2, PSMB4, SAT1, MCRS1, RPL23, NDUFB2, PSMD14, SLC25A5, MDK, S100A10, CACNG1, HSBP1, RAD23A, LDHB, UBE2D3, GTPBP4, S100A6, ARPC4, PGK2, RPL7A, NDUFB4, ATP5MC1, ATP5ME, POLR2I, TOMM7, METAP2, MICALL1, COXFA4, OTUD6A, IPO7, PRDX1, PRDX3, ARL1, GPX4, MYOD1, PTP4A2, SET, NCAM1, ATP6V0C, ITM2A, DKC1, MYBPC3, NOP53, RPL27, TIMM13, SSR2, RPL6, PSMD7, GPI, STMP1, SUMO2, RPS24, NDUFB6, GHITM, SNX1, NDUFA6, EIF2S2, RPS15A, ACAA2, HDGF, JPT1, RPL11, DNAJC7, KIF1B, RAB7A, AHSA1, NDUFAB1, RPS23, RBFOX2, RBX1, RPL12, RAB6A, DDX1, C22orf39, EDF1, PHB1, RPS11, OLA1, TOMM20, IMPDH2, NHP2, CBX3, SRSF7, HNRNPA1, CAPZB, PDCL3, HSPE1, NDFIP1, RPL36, HSP90AA1, ATP5MC3, POPDC2, MCTS1, PDGFD, RALBP1, GADD45G, HSP90AB1, RPLP0, COX7B, MRPL23, PRPF40A, ACAD9, MANF, MYL9, DAD1, PDHA2, THYN1, EIF6, TCF12, MRPL16, TNNT3, RBIS, SYF2, NPM3, MYOG, UQCRB, NME2, FTH1, MDH2, RPL36AL, TPM2, CLTB, PRELID1, COX4I1, YBX1, EIF3E, GAPDH, ANXA2, THRAP3, CAPZA1, RPL8, GCDH, YWHAE, ALDOC, MRPL44, NPEPPS, CHMP4B, HMGB1, KPNB1, SRP9, RPL3, TNNI1, EBNA1BP2, DSTN, ATIC, DPY30, TPI1, BRI3, RPL19, RPS21, MYL1, TIMM17B, ATP5F1D, TMED2, ATP5PD, C1QBP, NDUFB10, EIF4EBP1, SPCS1, NDUFS4, RAB24, MRPL18, MYL12A, ATP5F1B, SEC61G, COPS9, DBN1, DNAJC8, RACK1, CANX, PSMC5, RPS17, TPM3, CSNK1A1, CDH15, HYPK, ID1, RPS4Y1, TOMM40L, NDUFB9, MYL11, CDC5L, CHCHD10, PPIG, TMSB15B, NTMT1, RALGPS2, EIF5, CD81, MYMK, ATOH8, PALD1, PSMB6, NDUFS6, MYBPHL, UQCR10, PAFAH1B1, PSMA6, EIF2S1, SSB, RPL14, EIF3H, COPE, SNRPF, SPART, SDF2, MYH15, RPL10A, POMP, DNAJC2, GRN, CCT6A, MVD, H2AZ2, RPS15, UBE2D2, DCTN2, EIF4G2, CCT5, TMEM9B, MRAS, PDIA3, UBL5, SERP1, CHRND, PPIB, GPX3, MAPRE1, TMEM223, CCDC88C, CHURC1, MEF2A, FDPS, ACO2, RPS13, TMEM258, PLS3, RPL29, TNNI2, PPA1, ANKRD1, UQCRC1, RPS19, NDUFB7, SREBF2, YBX3, RPL18A, TNNT2, SSBP1, HNRNPA2B1, RAN, BRD7, MICOS13, NUTF2, SRSF5, ELOC, UQCRHL, BUD31, NDUFB8, GLRX5, MRPL27, TGFB2, STMN1, DNAJA2, MAIP1, ROMO1, RPS16, PFDN1, PFDN2, DOHH, VCP, MYOZ2, COX7A2, TRIM54, HMGB3, RPL31, HACD1, CKB, MRPS25, ARPC2, RPL35A, TCOF1, ATRX, RPL7, MRPS33, UCHL3, PPFIBP1, PSMA1, INSIG1, CACYBP, ERH, SNRNP27, CWC15, PSMB3, RPL37, NDUFA12, NEXN, UCHL1, ZNF593, PSMB2, COX6A1, PRKAR1A, IDH3A, EXOSC1, COX6C, GLRX3, ENO1, GTF2A2, NPM1, MICOS10, EIF2S3, PNISR, IFRD1, PSMA5, URM1, DST, SNRNP25, DBI, RPL5, RPS14, ADSL, DDX5, HNRNPA3, DNPEP, PACSIN3, CALM1, EIF3D, REEP5, SNRPN, OCM2, NOP16, RNH1, RPL4, VDAC2, NDUFB5, POLR2C, PPDPF, KPNA4, TIMM10, RPL24, LMO7, CD99, POLR2E, VAPB, EEF1D, MRPL9, ITPK1, NDUFA10, ATP5MF, HNRNPDL, TMED10, SNRPD3, SLC25A6, AP3S2, EIF1, SUMO3, MRTO4, CST3, PPP1CA, ATP1B1, COMMD4, HNRNPR, CORO7, GSTM3, TNNT1, ATP5F1C, EIF3G, MRPL51, UBE2B, AKAP9, SNU13, FAM133B, PSMD2, RPS6, COX17, PSMA4, UBE2L3, NACA, PLPP1, PPIL1, TOMM6, MRPL43, FXR1, HSPA5, PSMB7, FXYD6, POPDC1, TMT1A, HDLBP, EIF3A, RNF122, SPCS3, NUCKS1, RPL7L1, NDUFA13, MRPL12, TPT1, NAP1L1, MYH10, MRPL28, SVBP, PBXIP1, TXN, PHKG1, LAMTOR2, FERMT2, SMDT1, MRPS21, SELENOK, SMARCE1, MRPL57, RPL17, UBA52, ECI1, PSMB1, TPM1, FKBP1A, CFL2, HINT2, AIF1L, NDUFS2, RPL30, SLC25A3, EIF1AX, MAGOH, RSL24D1, EEF1A2, NUDT16L1, CSNK2A1, OAZ1, FILIP1, EIF3I, RPL27A, CNOT9, EFHD1, NUCLEOLIN, SERBP1, RPL37A, PNRC1, EIF4A3, CRYAB, SMYD1, POLR2F, SEC61B, RPLP1, ZNF706, NDUFA5, GCLM, NDUFC2, MPC2, RPL35, HSPA9, NOP58, ENAH, SPTAN1, CALM2, COX5B, TXNDC17, BIN1, EIF3F, RPL13, CCT8, DBNDD1, ETFA, CCND1, NDUFB1, EEF1A1, NOP56, TNNC2, ACP1, UQCR11, KARS1, UQCRQ, HSPA8, GPC1, USO1, UBE2G2, RPS3, PDLIM3, ZNF207, PGLS, MTSS1, SUB1, YWHAB, SDHAF2, EIF5B, THOC7, NAP1L4, RPL22L1, SH3BGRL, AIMP1, EIF3M, TRIM55, HSPB1, BTF3, BASP1

Column: CPR-57-e13545-s005.xlsx-myotube_vs_myofiberSJ_expressio-label
Genes (11): LMO7, TPM1, RPS13, RPS24, NEXN, NCAM1, REEP1, TPM2, POPDC1, ATP5F1C, TPM3
